Paper: PMC6930873
Source: Rummagene, which extracts columns of genes from supplementary tables. Genes are given as human symbols even where the study used another organism, and not in the table's order.

Column: Table_7.XLSX-Genes-Unnamed_1
Caption: onto 49 pathways with the adjusted p < 0.01 by means of DAVID database (**Supplementary Table 7**)  Click here for additional data file
Genes (42): GRB2 YWHAE ABL1 IKBKG IGF1R ARRB2 MAPK1 CBL NOTCH1 MSH2 HCK CTNNB1 YWHAG CREBBP HSP90AB1 SNW1 SMAD3 VIM HDAC1 CRK RELA EGFR PTPN11 AKT1 SHC1 MYC MDM2 EP300 ESR1 CDK2 BRCA1 TP53 AR ALK NTRK1 ERBB2 PIK3R1 SRC ACTB STAT3 HSP90AA1 YWHAZ

Column: Table_5.XLSX-Merged_Network_node-Topological_indices_of_the_merged_network
Caption: research. Subsequently, the topological feature values of common targets in the network (Figure 3B, **Supplementary Table 5**)  Click here for additional data file
Genes (352): TOP2B CDK2 GRB7 SMC1A MET HSPD1 HNRNPD CBL CRTC1 TJP1 SNCA KAT2B SMAD3 RPL11 NFKB1 PRPF19 PDCD6IP JUP SMN2 METTL18 ABI1 SUPT16H MGMT APBB1 JAK2 TMEM17 HNRNPH1 HCFC1 NME1-NME2 DNM2 PTPN11 MMS19 CHEK2 GOPC NOTCH1 EPHB2 RNF40 VIM PRKAA1 FAF2 PCNA CENPF PPP2CB SNX27 LRIF1 IL6ST ATP4A MAX KDM1A SYVN1 TRIM28 SIRT7 RACK1 KRT40 UNC119 RPL10 MYC TAGLN LRP2 PPP2CA FAAP20 MYH9 CAV1 HNRNPK THOP1 ACTA2 NEDD8 KPNB1 CUL5 RECQL KAT5 PSME3 HDAC6 NUMB RPS24 GOT1 MTA3 ROCK1 XRCC6 NUCLEOLIN CDKN1A SMARCA4 BRCA1 ITGB1 SIRT6 HIF1AN MCM5 HIBCH HPRT1 SNW1 SEC23A EGFR GNAI1 IGFBP3 RBPJ CCT6A PARP1 FLII CAB39 IRS4 PTK2 ALOX5 PRCP LILRB2 CRKL FCGR2A MEP1B GNAI2 PSEN2 SMN1 YY1 ESR1 CDC5L ACTB RPLP0 PIK3CA IGF1R PRKD1 PSEN1 HSP90AA1 YWHAZ CCT3 ALK PTPN1 HIF1A NPM1 EIF3B WWTR1 PLCB2 ACTN4 HCK SMC3 MAP3K3 HSP90AB1 RELA NAT2 MUC7 SMARCC1 RHOU SMAD1 OTUB1 IKBKG TAB1 MEF2C YWHAE INPP5D ACTC1 MAP2K7 CACNA1A WDR11 KLK5 ARRB2 PRKDC SEPTIN9 SMURF1 SRC BAP1 INSR UBC RANBP9 ADSS2 SMCHD1 RPS5 NBN FHL2 TXN2 SOCS3 AARS1 STAT3 MAPK8IP3 RAD50 PRORP VAV3 KRT18 EXO1 PHB2 MAML2 HGS ARHGEF12 SHC1 PTBP1 KHDRBS1 PPP3R2 YWHAB C3 CRK IRS1 PLS3 FH REL ATM RPA3 ERBB3 IFI16 PLCG1 TNPO1 MAML1 SRRT PLAUR MAPK1 DDX17 BARD1 XPO5 NOTCH3 BLOC1S1 NEDD4L CDC73 NME2 EWSR1 MDK CAND1 FBP1 FLT1 DSTN AKT1 PTPRZ1 HNRNPH2 EPN1 NELFB CSK PIK3R2 U2AF2 JAG1 RAB5A PIAS4 MED23 LCK PIK3R3 SUMO2 PPP2R1A TRIM25 RAD9A CLIC1 ANKRD44 CUL2 MED25 ELMO1 H2AX SOS1 TSG101 MYO6 MSH2 UMPS RB1 MYH10 XIAP FURIN RUVBL1 JAG2 ADAM17 GP6 ESR2 TPP2 MAP3K5 CCDC8 SOCS1 ARF6 ZW10 A2M EIF3F MAP3K1 RAD21 PXN ATR CD2AP BCR ERRFI1 MDM2 PAK2 TGFBR1 ACADVL CREBBP MUC1 HDAC1 CHD4 TP53 KL UFM1 FCGR1A SRSF7 RNF2 RBBP4 XRCC5 FBXO6 PECAM1 EP300 ILK IRS2 CD4 APP PRPF6 PDLIM3 DOK1 BCAR1 NEDD4 ERBB2 EGFL7 FASLG HRAS USP7 JAK1 IPO5 PRKCD IL13RA2 TK1 ST13 CCT8 SRSF5 PAXIP1 TPT1 MCM3 ABL1 WDCP PPP6R1 RAD51 RPS27A PIN1 PIK3CG CTNNB1 ANXA7 RPA1 PRPF8 AIRE BICD2 DLL1 BTK DHX15 INS MAML3 AR FBXW7 PIK3R1 TUBGCP2 GSK3B SOD1 PRKCA ACTA1 RIF1 GRB2 PRKCZ TBL1XR1 HMGB1 CORO1C ARRB1 RAB7A CDK9 JAK3 YWHAG LYPD3 NTRK1 CCR3 TUBB4B

Column: Table_5.XLSX-Information_of_62_key_targets-Unnamed_1
Caption: research. Subsequently, the topological feature values of common targets in the network (Figure 3B, **Supplementary Table 5**)  Click here for additional data file
Genes (62): PRKDC EWSR1 MYH9 SHC1 XRCC6 CRK RPA3 TP53 SRC U2AF2 MSH2 VIM EP300 UBC NOTCH1 ERBB2 YWHAE HCK PTPN11 AR CTNNB1 SMAD3 HDAC1 ALK RPA1 EGFR RPS27A MDM2 ACTB CDK2 HSP90AB1 CDC5L NTRK1 CREBBP PARP1 MAPK1 NPM1 CCDC8 SNW1 GRB2 YWHAG FBXO6 RNF2 ARRB2 YWHAZ STAT3 APP HSP90AA1 BRCA1 AKT1 ABL1 IGF1R NUCLEOLIN SIRT7 PIK3R1 ESR1 CBL RELA CAND1 HNRNPK IKBKG MYC

Column: Table_3.XLSX-SEH_TARGETS-Topological_indices_of_PPI_network_for_SEH_related_targets
Caption: As the charts show (Figure 3A, **Supplementary Tables 3**)  Click here for additional data file
Genes (634): ABL1 SKAP2 ILK RNF40 ERCC1 NAMPT BICD2 CUL5 RPLP0 GRB14 ARIH1 WDR12 KRT74 RIF1 MAP3K5 ACTC1 MDM2 HNRNPH1 FBXO6 WDR6 PHF8 U2AF2 MSH2 NUMBL MTUS2 CDK13 USP7 PPP6R1 JAG1 WNT2 HDAC1 PRKCA SOCS1 TCN2 CSF2RB ASCC3 FANCD2 SRC TBCB SHC1 UNC119 FHL2 PTPN11 KIF2A SUMO2 SMAD1 FRS3 WWTR1 EWSR1 MAP3K3 IGFBP3 LIPF RAD17 RPS5 DHX15 MEF2C CDC14B RPS27A SLC23A3 HRAS PAXIP1 PRPF8 FBP1 PRORP ZBED4 SRSF10 FANCA MAX MAP4K5 PMS2 SMARCC1 KL USP11 SUPT16H FLII SOCS3 CARMIL2 IRS1 IKZF3 BRCA1 BLOC1S1 PFDN4 NELFB EPHB2 TCF12 FH MSH3 PIK3CB SNAP29 NME1-NME2 IKZF2 YY1 VPS11 RAB5A PDS5A ALDH6A1 KRT27 ACOT1 SRSF7 ACTB APBA1 FCGR2A IGF1R ACADVL HYPK ANKRD44 SNX27 HGS RAPGEF1 WRAP73 DTL MAP3K1 IGF1 DDX17 CCT8 NOTCH2 EHD1 EVL MYBPC2 SLX4 MTIF2 PPME1 TNK2 NOTCH3 FBXW7 EEA1 FCGR1A PTP4A3 PDX1 MUTYH DLL1 EPN1 MSH6 APP CCT3 UFM1 JUP RFC1 GAB1 CHEK2 TPD52 POLI POLD3 ACTA2 OLIG1 TGFBR1 PPP2CA MDK STK38 BARD1 SNW1 CACNA1A AMY2A JAK1 SRRT CD4 CREBBP RUFY1 GRB10 BCL11B MGMT DOK2 SMC1A ASAP1 RNF2 RMC1 RUVBL1 CAV1 RBM25 RBP3 MFNG NME2 KRT40 LAMP1 RFX1 ARRB1 VPS45 PECAM1 PSEN1 RANBP9 YWHAG VIM TUBGCP2 EIF4B SUPT5H ACTN4 KAT2A REL XRCC6 RANBP10 RAD51 LATS2 IKBKG INS INSR TRAPPC9 PXN FFAR2 EPHA1 SIRT7 LILRB2 MYG1 MAML3 USP15 HUS1 FDPS CR2 ERH IGF2 MAP2K7 PPP2CB SMARCA5 MYLK AGK ADAM15 CHEK1 CNOT1 CRTC1 XIAP SH3KBP1 ATRIP PHB2 RPA4 MAML1 PLAUR ARMC8 RASA1 PTBP3 WAS MAP3K4 GSK3B HSPD1 IRF7 IK JAK3 GATAD2B GC MRE11 ROCK1 CRK ANAPC1 PTPRG PRCP RPL10 GOPC RBM10 RASA3 SEPTIN9 OTUB1 RPA3 CTNNB1 ANXA6 PPP2R1A MCC CLIC5 IRF2BPL NEDD4L TRAPPC10 FEN1 ZBTB2 SMAD3 PPA2 FAF2 LRBA CUL2 POLE3 RTRAF MED25 STX17 PTK2 JAG2 LFNG RAB35 RAD50 PPP6R3 SF3B3 OXLD1 MAML2 PIK3CA PSEN2 SMN2 TUBB4B SYVN1 ITCH UBXN8 XPO5 HNRNPD AIRE ZNF510 RAD21 GOT1 MOB1A PDLIM3 PTPRJ SPRR2A JAK2 PRKD1 TK1 LYPD3 ATP4A WDR11 TJP1 AKT1 SMARCAD1 CORO1C GALNT10 RUNX3 ALK CCND3 HCFC1 NMD3 KLK5 ATP6V1B2 MEP1B LSM12 MYH10 CDK2 A2M SMARCC2 UBC VPS39 MMS19 CCDC180 IL6ST RPP14 APBB1 WIZ AR PRPF6 USP12 MKRN2 RAB7A CHST15 GALNT12 PDE3A MUC1 SOCS2 KRTAP10-9 RBBP4 PRKAA1 CUBN XPA PTPN1 KIF3A PCNA TBL1XR1 SLFN5 POFUT1 PIAS4 CDH3 CSF3R SMARCA4 CDC27 PSME3 PMS1 MET UMPS FLT1 ADSS2 DSTN LRP2 TDRD7 SOS1 CAND1 ANAPC7 LCP2 POLDIP2 HPRT1 RPL11 RNF126 GP6 RND3 NCKAP1L EGFR NRDC CDC23 HNRNPH2 ELMO1 SRSF5 HIBCH DOK5 TRPV4 EGFL7 MDN1 DPYSL3 YWHAB CD2AP PARP1 ADAM17 BCR LETMD1 TMEM17 H2AX NUCLEOLIN HOXC6 ERCC4 THRSP GFI1B HCK PTBP1 BTK TRIM28 CLK1 ECI1 CBL IL13RA2 NBN RUNX1 PTPRZ1 NGEF ITGB1 TAGLN KHDRBS1 IKZF1 POLL ATM C3 CNTN1 SIRT6 HDAC6 RPA1 MTAP XRCC5 NUMB TREX1 NPM1 GIPC1 IFI16 DVL1 IRS2 CDC73 LCK S100A1 LRIF1 PLCG2 HLTF UBASH3A SERF2 MAPK1 TRIM32 SOCS5 VAV3 CYP17A1 MLH1 CENPF PRKCQ KDM1A HIF1A KAT5 RBPJ CEP19 PRKCD RB1 TAB1 PIK3R1 FURIN KRT18 SMC3 SMCHD1 PRPF19 SMAD9 FANCI HNRNPK LRCH1 ZC3HC1 ANAPC5 LIMK2 PLCB2 WIPF1 REV1 EIF3B HMGB1 RPA2 MAU2 MYC DLL4 EIF3F PIK3CG HTATSF1 ERBB3 GNAI2 SOD1 ZW10 RELA CLIC1 MUC7 CCZ1 NFKB1 TXN2 RAD1 MAPK8IP3 SNAI1 CAMP IPO5 ABI1 KAT2B DOK4 IRS4 PTPRB ALDH7A1 ALOX5 ARIH2 VAV1 HCLS1 ARF6 TNFRSF8 MCM5 TNPO1 TOP2B MTA3 WWP1 PRKDC TRIP13 GAK ATR PPP2R2A INPP5D POLK ARHGEF12 NAT2 SH2B1 GRB7 MCM3 ESR1 TRIM25 SHC3 PPP3R2 CAMK4 SRSF11 RING1 IDH1 NTRK1 GNAI1 ZMIZ1 CCZ1B PAK2 MYO6 FASLG PLS3 SLFN11 NOTCH1 NEDD4 WDCP DHX8 DNM2 NBEA TP53 THOP1 NEDD8 TSG101 MTNR1B TPP2 BCAR1 MAD2L2 ANXA7 AARS1 MYH9 ACADM CCT6A DNAJC9 PLCG1 RFC4 ACOT9 METTL18 SMURF1 HIF1AN SMN1 CAB39 ERBB2 SEC23A DTX2 SMC6 PBRM1 CSK BAP1 DOK1 RAD9A STAT3 S100B TIPRL PDCD6IP LEF1 KPNB1 TPT1 CDC5L EXO1 ST13 PIK3R3 CCR3 PIN1 UBE2H ACTA1 CLIC4 FAAP20 GRB2 GPS1 CRKL CDK9 EP300 YWHAE MED23 KRTAP10-11 PTN CDKN1A MED28 ARRB2 SH3BP1 CHD4 CCDC8 SNCA RACK1 SART1 PRKCZ YWHAZ FBP2 DTX1 ESR2 PIK3R2 ARHGEF2 ABL2 KCNIP3 FRYL HSP90AA1 RPS24 RECQL POLH ERRFI1 HSP90AB1 CIAPIN1 REV3L E2F3 RHOU KIT BLM

Column: Table_2.XLSX-Sheet1-Unnamed_1
Caption: after filtered overlapping protein targets from the above two available resources is described in **Supplementary Table 2**  Click here for additional data file
Genes (130): SLC6A4 NOS3 PRKCH VEGFA HGF MMP3 HLA-B HSPA1B PROZ HBA1 HLA-DRA MPO EPHX2 HSPA1L APOA5 PON1 PLAT CFH PECAM1 MIF GSTM1 APOA1 SERPINC1 HSPA1A SERPINA1 IL10 NPR3 SLC9A1 NCF1 ANXA1 CCL5 LTA HLA-DRB1 F12 ROS1 ALOX5AP MDK APOH ENG PAFAH1B1 ACE IL1B FABP1 FGF2 HSPA4 SERPINE1 ALOX5 SOD1 P2RY2 AGT VIM ICAM1 TNF PDE4D APOC3 APOB IL1RN CAPN10 PLAU LCAT GP1BA MAP3K5 FABP2 PON2 GPX3 CYP4A11 CYP1A1 PPP1R3A PTGIS BCL2 HLA-DQB1 KL LIPC ADAMTS13 ITGB3 CD14 PLA2G7 ITGA2B LPA SOD3 HDAC9 KCNN4 ITGA2 NPY COL4A1 NGB PTGS2 ESR1 MMP9 ABCA1 SELE LPL THBD SERPINE2 TLR4 SELP PRH2 ACVRL1 LGALS2 IL1A PRH1 FGA BDNF FGB NR3C1 CYP4F2 ADH1B F5 F13A1 AGTR1 F7 HIF1A TBXAS1 CCL2 VWF LDLR TBXA2R HFE OLR1 ADM APOE IL6 IL4 CRP CYBA F2 NOTCH3 GSTT1 ITGA4 MTHFR

Column: Table_1.XLSX-Sheet1-Unnamed_1
Caption: potential human protein targets of SEH through PharmMapper server. Detailed information is described in **Supplementary Table 1**  Click here for additional data file
Genes (11): HIBCH GALNT10 ANXA6 ALK MSH2 TCN2 GC HCK REV1 NOTCH1 IGF1R
